Paper: PMC8476624
Gene lists read by software from the paper's tables and supplementary files (Rummagene). Names were converted to human gene symbols, whatever the organism studied; row order is not kept.

Column: 41598_2021_Article_98672.nxml--Gene_name; 41598_2021_98672_MOESM13_ESM.xlsx-Table_S3-Gene_name
Caption: (Search Tool for Retrieval of Interacting Genes/Proteins) was used to analyze the protein–protein association network**2**  Significant proteins (VIP > 1) in the orthogonal partial least square discriminant analysis (OPLS-DA) model of all three compartments (intracutaneous, subcutaneous and intravenous) that contributed most to the separation in protein expression before (baseline) and after glucose provocation (Fig. 4)APOA2C1RLPGLYRP2AFMA1BGLRG1AHSGALBHPAGTHBBTTRBTDORM1CPAACTAMBPAPOHSERPINC1KNG1ORM2HBA1RBP4SERPING1ATRNAZGP1
Genes (26): A1BG, AFM, AGT, AHSG, ALB, AMBP, APOA2, APOH, ATRN, AZGP1, BTD, C1RL, CP, HBA1, HBB, HP, KNG1, LRG1, ORM1, ORM2, PGLYRP2, RBP4, SERPINA3, SERPINC1, SERPING1, TTR

Column: 41598_2021_98672_MOESM12_ESM.xlsx-Table_S2-Gene_name
Caption: with LFQ intensity for each protein in Table 1 is presented in Supplementary Table **S2**  Supplementary Information 12
Genes (28): A1BG, AFM, AGT, AHSG, ALB, AMBP, APOA2, APOH, ATRN, AZGP1, BTD, C1RL, CENPF, CP, HBA1, HBB, HP, HPX, KNG1, LRG1, ORM1, ORM2, PGLYRP2, RBP4, SERPINA1, SERPINA3, TF, TTR

Column: 41598_2021_98672_MOESM11_ESM.xlsx-Table_S1-Gene_name
Caption: names of all detected proteins in each tissue compartment is presented in Supplementary Table **S1**  Supplementary Information 11
Genes (123): A1BG, A2M, ABCA13, ACTG1, ADRA2C, AFM, AGT, AHSG, ALB, AMBP, AMY2B, APOA1, APOA2, APOA4, APOB, APOC3, APOD, APOE, APOH, ARHGDIB, ARHGEF9, ATRN, AZGP1, BLVRB, BTD, C1QB, C1RL, C1S, C3, C4B, C8A, CA1, CA3, CALML5, CENPF, CEP295NL, CFH, CFI, CLU, COG8, CP, CPN2, CSTA, DNAH8, DYNC1H1, F2, FAM81B, FGA, FGB, FGG, FLG2, FN1, GBP5, GC, GSN, GYPA, H1-2, H1-5, HBA1, HBB, HBD, HEATR9, HOXB3, HPX, HRG, HRNR, HTATSF1, ITIH1, ITIH2, ITIH4, JMJD1C, KNG1, KNOP1, KRT1, KRT10, KRT14, KRT2, KRT5, KRT6C, KRT9, LCAT, LRG1, LUM, LYZ, MB, MYH2, MYH7, ORM1, ORM2, OSBPL1A, PGLYRP2, PIP5K1A, PLG, POLE, PPP1R12A, PPP3CC, PROS1, PRSS3, RBP4, RICTOR, SBSN, SELL, SERPINA1, SERPINA3, SERPINA6, SERPINA7, SERPINC1, SERPINF2, SERPING1, SESN2, SLC6A6, SNX1, SNX4, ST18, TF, TMSB4X, TTR, UBA52, VASN, VASP, VTN, ZCWPW1, ZSWIM9
